Paper: PMC9283922
Source: Rummagene, which extracts columns of genes from supplementary tables. Genes are given as human symbols even where the study used another organism, and not in the table's order.

Column: DataSheet1.XLSX-Table_S3-DEGs_between_High-_and_low-_HRD_score_groups; DataSheet1.XLSX-Table_S4-Univariate_cox_regression_analysis_of_DEGs
Caption: Click here for additional data file
Genes (238): ABCC8 ADAMTS15 AIFM3 ALOX12B AMER3 ANKRD55 ANO5 AQP6 ARSF ASIC2 ASPM ATP8A2 AURKB BIRC5 BMP8B BUB1B CACNG2 CACNG3 CALN1 CAMK1G CAMK2A CAMK2B CAMK4 CAMSAP3 CCDC18 CCNB2 CD300LG CDC20 CDCA8 CDK5R2 CHGB CHL1 CHRM1 CHRNA7 CHST9 CLVS1 CLVS2 CNNM1 COL11A1 COL17A1 CPAMD8 CPLX2 CPLX3 CPNE4 CPNE6 CREB3L1 CRH CRLF1 CXCL5 DAO DEPDC1 DGKG DGKK DIO2 DLGAP5 DRC11 E2F2 EDA2R ENDOU ENTPD3 ESPL1 ETV4 F5 FCGBP FOXD1 FOXD3 FOXE1 FRMPD2 GABRA1 GABRA4 GABRG1 GABRG2 GJA3 GJB6 GJD2 GOLGA7B GRIN1 GRIN3A GRIP2 GRM5 HAND2 HAPLN1 HAS2 HCN4 HKDC1 HOXA10 HOXA11 HOXA13 HOXA7 HOXC4 HOXD3 HOXD4 HOXD8 HOXD9 HPCA HRH3 HS3ST1 HSD11B1 HTR1A HTR2A HTR5A IL20RA INSM2 INSYN2B IQSEC3 IRX1 IRX5 KCNA5 KCNB2 KCNC2 KCNIP2 KCNJ11 KCNJ16 KCNK3 KCNT1 KIF20A KIF2C KNL1 KSR2 L1CAM LEFTY2 LGR6 LHX1 LHX5 LHX9 MADCAM1 MCF2 MCM10 MELK MEOX2 MIA MMD2 MMEL1 MMP7 MSX2 MTARC2 MYBL2 MYOD1 MYOM1 MYT1L NCAPG NDC80 NELL1 NPTX2 NSG2 NT5C1A NTSR2 NWD1 OGDHL OLFM4 OR4N2 ORC1 OSR1 OSR2 P2RY1 PAH PAX1 PCDHA11 PGA3 PGA4 PLEKHS1 PNMT POU4F1 PRLHR PRMT8 PTPN5 PVALB PYGM RAD54L RBFOX3 REM1 RGS7 RIIAD1 RIMBP2 RIPK4 RLBP1 RPE65 RPH3A S100A3 SCARA5 SCGN SCN7A SDS SERTM1 SEZ6L2 SHC3 SHISA6 SHISA9 SIX1 SLC12A5 SLC13A5 SLC14A2 SLC17A6 SLC17A8 SLC22A6 SLC24A4 SLC34A2 SLC44A5 SLC6A11 SLC7A14 SLN SNAP25 SNCB SPOCD1 SRRM4 STEAP2 STXBP5L SULF1 SULT4A1 SVOP SYCE1 SYT13 SYT4 TAC1 TAFA1 TDRD9 TERT TFPI TLX1 TMED7 TMEM130 TMEM132D TMEM151B TNNT1 TOP2A TRIM67 TRMT9B TROAP TTK TTLL6 UBE2C VCAM1 VIM VSTM2A VWC2L WSCD2 ZFR2 ZNF560
